Paper: PMC11534337
Source: Rummagene, which extracts columns of genes from supplementary tables. Genes are given as human symbols even where the study used another organism, and not in the table's order.

Column: elife-98524-supp1.xls-1a_TGF_S4OEvsTGF_P_0_01-Gene_id
Genes (886): MT1F HSPH1 SNTB2 EN2 ARHGEF2 BRIP1 DCAF6 RIN2 CFB SMTNL2 HOXA9 BAMBI RND3 QRSL1 ZNF687 XKR3 FKBP4 ZNF607 SDC4 KANSL1 CRAT CCAR1 C1QL1 LOC124900275 ANXA6 BSG SSU72 GRAMD1C PGAM5 PANK1 BAHD1 WDR35 DDIT4 ZNF275 PAF1 ZNF365 PRDX3 PDCD5 UBE2G2 POGLUT2 TMPRSS5 INHBA B3GNT2 CRADD TRIM28 MATN4 KCNH1 SDK1 DCP2 CIAO2A TXNRD1 LOXL2 RARG CAMLG AP2M1 SSX2IP PPP1CC PLAT SIRT4 MLYCD SLC38A5 KLF10 ABTB2 KLHL30 HMX2 CYTH4 RGP1 ZNF844 CAPN1 ATXN2 COX5A RPL36A SESN2 ERRFI1 ZFP36 CTSH PTGDS MYL12A IDS PTPRA ARF6 TNFAIP2 ADAMTS12 SNAPC3 STX12 HAUS3 MAP2K2 RUSC2 TSC22D3 EPHA2 ANAPC7 DUSP2 ZNF738 MVK CD74 MUC13 EPHX1 TNFRSF12A TIMM17A RGS11 SPAG16 PFKFB3 PTPRH DACT3 SRRT GPR157 F3 CLK4 MARK2 SPATS2 AIFM1 MRC2 FAM81A GPRC5A FRRS1 NR2F1 AGT SOX12 SERPINH1 ANXA3 TMEM192 B3GALNT2 SLC3A1 LRMDA RRP15 INTS6 ZNF814 CHMP1B MED22 ZBED5 ZNHIT6 SLC2A1 PRKAR2B KRT7 ZNF587 PPP1R11 PDIA4 SPI1 TINAGL1 RIGI S100A6 WNK2 GLRX3 SLC26A2 C11orf71 STRIP2 WASF3 FUCA1 PHLDA1 EIF2S3 PERP DLX2 STRADB TSC22D1 SLC16A2 MAFF PTTG1IP EPB41L4A JUN SPRY2 ZNF20 IRF2 RSRC2 ARPC1A RNF10 PRDX4 RNFT1 ZNF700 CHCHD1 P2RY4 GNAS PCCB C21orf58 ARHGAP44 DZANK1 UBAP2 H4C14 ARMH3 SLC6A16 SALL1 ATG13 KCNJ13 CAPN2 ZBTB42 ANKRD6 MARCHF9 THAP5 ABHD15 TUFM EGR2 KREMEN1 HLA-E SASS6 MMP12 STIP1 RDH11 TNC CDH16 ZC3HC1 MRPL3 ZNF273 LOC124904950 STMN3 FAM9B SERTAD2 ERAP1 TMEM154 ZNF780A HDAC7 KHDC4 RASL11B ZNF221 DAND5 BARHL1 HGD SERPINB8 GSTCD UTP15 RNF115 LMNA SLC16A4 PTGER2 EPHB4 GGTLC2 DOCK2 GPX2 RAB3IP OSGIN2 TRIB1 CCDC177 MYL9 SPP1 INSYN2B RIOK1 MAML3 CMTM3 DAPK2 VAMP1 TBX1 CENPP CFAP161 GADD45B CLEC20A H2BC21 SCYL1 PEX19 TNFRSF9 H2AZ1 KATNAL1 SRPX2 NRTN HHAT CDT1 TK2 SRD5A1 SAMD4A NECAB1 ZNF789 TCIM PNRC1 CNTLN NR2F6 UTP25 DCPH1 EFNA1 GALNS ZNF672 LOC124907776 HAO2 CCDC77 CDADC1 MARVELD3 CNNM4 EDN1 HSP90AA1 ALYREF FOXO4 PADI1 CNTN4 EXOSC4 MYEOV FAM171B ARHGEF28 FOXN3 IVNS1ABP CLDN4 FSTL3 LOC124905421 ZNF606 GMEB2 PTGR3 FBXW4 FNDC1 HSDL1 PKDCC JUNB DYNLT3 SOCS1 ALDH16A1 KCNJ15 RNF8 KCNIP1 MIDN SERPINE1 UPB1 NKRF GYPC CSRNP1 DACH1 KCNK15 MRPS16 TMEM165 SAT1 RSKR R3HDM1 RGS14 LHX1 DUSP1 FZD8 CTSO L2HGDH EEF1B2 POGLUT1 LARGE2 DARS1 DHRS9 JAM3 THBS2 XKR8 RIBC2 TRMT1L ANXA7 NEU1 NPR1 C10orf95 IER2 RHPN2 FANCM XRCC6 CEP295 G6PD RSRP1 FANCE SLC25A26 SMC4 JPT1 HOXC9 C1S CLK1 NAXE PIK3C2B GAB2 DUSP3 ADAMTS1 PLOD1 NHS EPHB2 SLC24A5 NUS1 DDX5 DENND3 MYC PMEPA1 RBBP7 UBA1 SUV39H2 TCF7 DNA2 COQ8A CGN ITPKC VEPH1 ACAA2 DHRS11 FOSL2 ELAVL1 CLK2 LETM1 ATP1B3 CNRIP1 SHISA2 FAM222A CYTH1 LRP5 SERPINA1 FIGNL2 HDAC6 MELTF OMA1 PTPRE ACO2 RPL7L1 ATP5PD SAV1 GPBP1 SMAD3 LIN54 NFKBIZ XRCC2 TRIM62 KRT80 PPP1R35 RHOB P3H3 PTPRU ADGRG1 SLC9B2 CHORDC1 PSMD14 USB1 DNAJA3 ALDH9A1 VCF1 MYO1D TOMM20 PPP2R1B SAP30 ETS2 TBC1D1 GINS1 MIER2 TNFRSF10A SLC17A1 ST6GALNAC5 PLEKHG3 UBTD1 CSRP1 PDCD7 GPR137B CELF3 ZNF503 EGR1 CRYBG1 EGLN3 HLA-A MICA LRCH1 GLIS2 SLC25A1 LRIG1 IFI16 FAM171A2 LRIF1 SH3BP4 ZBED6 DMTN POLR2I ABHD10 MMP24 SLC51A REPS2 ZMYM2 ASB1 PDHA1 CDK2AP1 RAB26 MRPS34 ARHGEF9 VNN1 PDP1 FAABTP MTG2 ADRB2 SWT1 UNK ACTG1 TOB1 S1PR5 MT1E BAG3 PRMT2IP IFI30 HCAR2 DSCC1 GTF3C6 RRM2 LOC100129098 XIAP EPHA4 RHOV FAM222B LGALS1 IAH1 TRABD2A PIK3C3 BOK SLC27A3 KANSL2 MRPS6 TIMCC PSAT1 TSHZ3 FTL RFTN1 SREBF1 ZC3H12A ITGA2 CSGALNACT2 MAP4K5 KDM3A GET4 RNF185 KREMEN2 HOXA4 SMAD7 BCL2L1 IRX5 HAS3 PDGFB RORA SHOX2 ZC3H15 CTSB LDHB RSPRY1 ACBD5 IPO13 USP45 MIMS2 PEA15 ERO1B DNAAF5 PDIA3 RCAN1 DSE GEN1 BBLN COBLL1 TLCD5 ARL6IP6 SZRD1 E2F5 SLC44A4 SERPINF2 SCX C1orf116 IL1RAP AFAP1 PWP1 CDKN1B CYB5B HS6ST1 IDI1 MAB21L2 ZNF764 TROAP PTGES2 CXCL3 CCNL1 HADHA SLC17A3 ADAMTS14 RNF180 APOL2 ARL6IP5 PDK4 TAP1 FBXL19 CCN1 IL11 EIF3J NPR2 TMEM181 BTG1 CTIF DDX23 NGLY1 UTP14A TRIP10 MTFR1L NQO1 ZNF226 CRBN HEMK2 BAZ1A FOSB GLCCI1 PTH1R CLSTN1 CLCN2 ATP2B1 SLC43A1 TMEM59L HTATIP2 LRPAP1 HPGD MRPL10 FXR2 CYP51A1 CXCL2 ABCC3 OGFRL1 CCZ1B NUAK2 XYLT1 CDCA7L VCP CIRBP FRG2C RPL4 ZNF691 ATP6V1A RMI1 ATF6 PHLPP1 HDIP1 ZNF681 PPM1F FARSB IDH3G KLF6 EEF1A2 FBXO25 FGFR4 THOC1 NXN ADSS2 MT1M TYW3 CKLF ACTR1A TMUB2 CFAP263 AMACR FYCO1 FGF14 LOC112268458 IMPA2 MTARC2 NIP7 GLA CCDC91 LIPG ZNF486 TXLNG LIF OXER1 GADD45A ASS1 SHC2 RASA3 NPBWR2 REX1BD MMP15 SLC2A2 HES4 SDCBP ZNF589 LTBP2 WIPI1 ADM NDRG1 SIX5 NT5DC2 GALNT7 PGM1 ZC3H11A STX6 ZNF234 SPOP CLN3 RTF2 ENO1 SQLE WIPF1 NABP1 VEGFA LUC7L3 AP1S3 AMOTL2 STOX1 PRELID1 DLC1 CYP24A1 SKOR1 MAPKAPK2 PPP1R3C MCU LRRC15 KIF21A PORCN MSMO1 RAD51D ZNF319 SHOC1 METAP2 UNKL ECI1 IER3 ABHD8 SNIP1 MYADM IFIT3 HOXA3 KRTAP2-3 CASP4 CCDC50 C3orf52 TIMM10B PHC2 KIAA2013 RPL31 INSIG1 CNFN TAF15 MGAT2 ANGPTL8 PLCXD1 GOLGA8K RAD51B B4GALNT1 HES1 PIK3R2 IFIT1 CDC42EP1 PNPLA6 GPI CENPO TMEM185B JAG1 TEFM GAS6 GPR37L1 PNPLA3 ZNF341 WNT7B CAMK2N2 PTPA TNFRSF10D CGAS CXXC4 ROR1 FRMD8 PRKAG2 DUSP5 TNFSF10 SLC25A13 RBM3 MPC2 RIPK2 GIPC1 ETS1 GET3 MEGF6 MOV10 EMP1 HK2 PKM ANKRD28 OPRD1 AANAT HCFC1R1 IDH1 ST3GAL2 C1QTNF1 CD47 MTERF4 EGLN2 PPA1 DR1 ZFP64 XXYLT1 IRS1 ZNF550 CLDN11 BIN1 STAT6 RPN2 MED20 MSRB1 EXOSC2 SLC25A28 CORO2A ZNF761 PGS1 HMOX1 TPM1 SLC25A30 CEP97 TMEM255B LRCH4 SLC18B1 EGR3 PRH2 PDZD11 SLC25A4 SLC2A11 ERP29 RANBP1 PDE7A SKIL GPR37 DAB2 TM2D1 GSAP UBE2Z KLHL41 MSANTD2 TBC1D15 PSMA1 BHLHE40 UBB BEX5 MXI1 NIBAN2 PDZK1IP1 PPP1R14B METTL27 FDFT1 SERINC5 CD101 NPIPA2 ATF3 DNAJC6 CHMP4C PHTF1 TARS3 HSPA4L IFNGR1 CDR2 DUSP8 TRIM45 CISH HAT1 SUSD6 SNRPD2 C6orf132 RPS27A IGIP SIK1 PPA2 TRNP1 BAK1 RIMBP3C MISP3 CCDC102A KDSR GTF3C3 CDC42EP3 DCLK1 LGALS3BP NXPE3 SRF CCN2 ZNF765-ZNF761 CPNE2 PLK2 RCOR2 LRRC8D TOMM22 CBR1 CD81 LOC102724428 PHF13 SIAH2 MAML2 MTFP1 DAZAP2 ATP6V0D1 SBDS HSPB1 FRMD4A MAP2K4 TIMP1 PHACTR3 CREBRF COPS7A ZNF417 MT2A BMF NDUFA8 SOWAHC ZBED8 NR3C2 CEBPD LDAH ATP5F1A MMP1 PRDX2 PCSK9 HAUS7 EXOC3L4 ACTR3B PFDN4 CHI3L1 RBMS1

Column: elife-98524-supp1.xls-1b_RI_significant-GeneID
Genes (227): LRRC37A3 TCF19 CNOT9 SLC66A1 TRMT11 UBXN1 ZSCAN9 TSNAXIP1 C5AR1 AKAP8L RRBP1 ANKZF1 TJAP1 ACADVL FUBP1 CCNL1 PRPF38B TM7SF2 LUC7L3 SIPA1L1 EML5 ZMAT1 COQ7 YDJC CELF1 ASPHD1 B3GALNT1 PTP4A2 SETD4 SLFN13 HMGA1 ZFAND5 PSPH MTHFR TRIM74 GADD45B DNM1 PRPF18 HAVCR1 POLL PIDD1 MTG2 ZNF84 WDR19 KRIT1 CDCA2 MYEF2 UBC ADGRB2 CCDC14 SREBF2 ZFAND2B BTN2A2 ZBED6 WSB1 TNPO2 TMEM126B EEF1D HOXB4 LOC122539214 POU5F1 PRPF40A CDK3 SUGP2 YBX2 DMKN ZNF160 CCN2 TMEM52 ITGB1BP1 SLC35B3 CCNL2 CCDC198 AHNAK2 TMEM138 MAT2A FHIP2B S100A16 BATF3 DOP1A APOL6 PKM NCBP1 NBPF19 EIF6 CTSB CPSF6 KIF18B GMPR2 PLEKHA1 ATG16L2 UGCG AVIL NAA60 UQCC1 SLC68A1 CDCA8 NOB1 DPH2 TRPC4AP MTRF1 TIA1 TEAD2 CFLAR LIN7B PLCD4 C6orf141 USE1 ARHGAP29 DMTF1 DDIT3 RRAD ZNF577 PNPLA3 CCDC78 COL4A3 CEP43 ALKBH2 RNF146 METTL5 RCN3 TRIB1 GATD1 TARBP1 ARFGAP1 TRIM65 ABCD4 VAPA PROSER3 AVEN LUC7L BOK CCDC30 SRSF1 PHTF1 SF3B1 ZNF396 KRTCAP2 BCKDHB CLK2 ZNF33A KRT7 WNK4 CLK1 YJEFN3 PDZK1IP1 DSN1 MYL5 ZBTB35 IGFN1 MPV17 PNISR WBP1 SUPT6H KIF6 TMEM205 SMOX CYBC1 PGS1 HENMT1 TTLL3 GAS2L1 DCTD MED28 SFSWAP HES4 RAB11B UHRF2 CHTF18 PECR CELF5 RNMT SMIM7 SRSF11 LRRC14 ZSCAN23 FAM111A FAM156A SLC25A51 SNAPC4 ABI2 BMP1 ZNF266 RSRC2 ZNF782 CAPRIN2 QTGAL RPS17 STXBP5 MTHFD2L ATOSB PRR11 ARHGAP26 IL10RB LOC105369787 KAT8 BCS1L PRMT7 MRPL23 PRKAR2A SEC14L1 MYL3 PCSK4 KXD1 INPP5E BRPF3 CCDC61 MKI67 SREBF1 NICN1 ZDHHC8 KIFC3 ZNF248 ELOVL1 IGF1R LRCH4 SLC29A2 DERL3 ENO3 SIN3A KDM6B STEAP3 PPIH WDR90 LETM2 AHNAK PDZD11
